Gene lists read by software from the paper's tables and supplementary files (Rummagene). Names were converted to human gene symbols, whatever the organism studied; row order is not kept.

Genes (143): ABL1, ABL2, AKT1, AKT2, AKT3, ATM, ATR, AURKB, BUB1, CDC7, CDK14, CDK2, CDK3, CDK4, CDK5, CDK7, CDK9, CDKL5, CHEK1, CHEK2, CLK1, CSNK1A1, CSNK1G2, DAPK1, DAPK3, DCLK1, DYRK1A, DYRK1B, DYRK2, DYRK3, EGFR, EIF2AK4, FER, FGFR1, FGFR4, FGR, FYN, GCK, GRK2, GRK3, GRK4, GRK5, GSK3A, GSK3B, HCK, HIPK2, HUNK, IRAK4, JAK1, JAK2, JAK3, KDR, KIT, LATS1, LATS2, LCK, LRRK2, LYN, MAP2K3, MAP2K6, MAP3K10, MAP3K7, MAP4K5, MAPK10, MAPK8, MAPK9, MAPKAPK2, MAPKAPK5, MARK1, MARK3, MAST4, MASTL, MELK, MST1, MST1R, MYLK, MYLK2, MYO3B, MYT1, NEK2, NEK6, NEK7, NLK, PAK1, PAK2, PAK5, PAK6, PDK1, PIM1, PIM2, PIM3, PINK1, PKD1, PKD2, PKN1, PKN2, PKN3, PLK1, PLK2, PLK3, PLK4, PRKAA1, PRKAA2, PRKDC, PRKG1, PRKG2, PTK2, PTK2B, RAF1, RET, RIPK1, RIPK3, ROCK1, ROCK2, RPS6KA1, RPS6KA2, RPS6KA3, RPS6KA4, RPS6KA5, RPS6KB2, SGK1, SGK2, SGK3, SLK, SMG1, SRC, SRPK1, STK11, STK3, STK38L, SYK, TAOK2, TBK1, TSSK4, TTBK1, TTBK2, TTK, TYK2, UHMK1, ULK1, ULK2, VRK1, ZAP70
Column: mmc1.csv--kinase

Genes (20): ATM, ATR, CSNK1A1, CSNK1G2, GCK, LRRK2, MAP2K6, MAP3K7, MAP4K5, MST1, PAK1, PAK2, PAK5, PRKDC, RAF1, RIPK1, RIPK3, TAOK2, TTBK2, VRK1
Column: mmc2.csv--kinase

Paper: PMC11968300
